Paper: PMC13008539
Gene lists read by software from the paper's tables and supplementary files (Rummagene). Names were converted to human gene symbols, whatever the organism studied; row order is not kept.

Column: v1.xml-Table_2-Gene_Name
Genes (6): CYP3A4, CYP1A2, SLCO1B1, CYP2B6, GAPDH, SLCO1B3
